Paper: PMC11215139
Gene lists read by software from the paper's tables and supplementary files (Rummagene). Names were converted to human gene symbols, whatever the organism studied; row order is not kept.

Column: Table_11.XLS-map-Gene
Genes (130): IL4 EGFR MUC5B CXCL10 CXCR4 CRP ARG1 MMP9 TLR4 IL18 IL1B ITGAX IL5 TLR2 STAT1 FGF2 TP53 MSR1 HMOX1 SMAD2 MRC1 STAT3 MMP2 MMP12 MUC1 TGFBR1 CD34 PPARG ACE2 TLR9 APCS IL2 CD8A NFKB1 HGF MAPK14 PTPRC COL1A1 PDGFB IL17A CD4 CHI3L1 CTNNB1 IL33 GLI2 IL1RN CD14 CCL22 NOS2 CXCL8 EDN1 MT-CO2 CXCL12 TGFA ACTA2 VEGFA CSF3 VIM CASP3 CSF1 CCL17 FASLG MMP7 IL13 MAPK3 TGFB1 MAPK1 MAPK8 IL10 CCL5 CCL18 PTGS2 STAT6 PECAM1 SPP1 TIMP1 BCL2 AKT1 FN1 LGALS3 IL23A IL1A IFNG COL1A2 MMP1 ELN IFIH1 MPO TNF CCL11 ACTA1 TGFB2 CXCL1 ACE FOXP3 GAPDH SFTPC CASP1 CCL2 CD163 CXCR3 NLRP3 IL2RA ITGAM CX3CR1 IFNA1 MTOR CCL4 CSF2 ICAM1 NFE2L2 CXCL9 CCR2 IGF1 IL6 SERPINE1 SMAD3 SFTPD INS CCL3 HIF1A NELFCD PDGFRB SFTPA1 CDH1 CCN2 POTEF ELANE CD68 HMGB1

Column: Table_14.XLS-node-name
Genes (98): TGFB1 IL17A IL5 CCL18 IL33 CASP3 EDN1 CTNNB1 CRP FOXP3 COL1A1 PTPRC SFTPA1 MAPK1 IL10 IGF1 MMP7 ARG1 CD68 CCL17 CX3CR1 SPP1 PPARG CSF3 ITGAM ELANE ITGAX MMP9 CSF2 SMAD2 GAPDH HGF HIF1A FGF2 CCN2 EGFR IFNG IL1RN CSF1 TLR4 MUC1 ICAM1 IL13 SFTPD CXCL8 MMP12 IL1A NLRP3 TP53 NOS2 CD14 IFIH1 CXCL9 CCL3 FASLG NELFCD STAT3 COL18A1 SFTPC CASP1 IFNA1 CXCL10 CD8A CD4 CXCL12 TIMP1 AKT1 MAPK8 INS MRC1 MAPK14 CCL2 CCL4 SERPINE1 IL1B IL4 TNF NFKB1 PTGS2 CDH1 TLR2 SMAD3 HMGB1 GLI2 CD163 BCL2 MMP2 CCL5 IL18 TGFB2 TGFA CCR2 VIM IL6 IL2 FN1 MMP1 MTOR
